Source: Rummagene, which extracts columns of genes from supplementary tables. Genes are given as human symbols even where the study used another organism, and not in the table's order.

Genes (6): TLR2 TLR4 TLR5 TLR9 TLR7 TLR3
Column: fimmu-13-1033483.nxml--TLRs
Caption: have led to the consideration of TLR agonists for use in cancer immunotherapy ( **Table 2**)  Use of TLR agonists for lung cancer treatmentTLR2TLR2/4TLR3TLR4TLR5TLR7TLR7/8TLR9

Paper: PMC9659925
